Paper: PMC6834789
Gene lists read by software from the paper's tables and supplementary files (Rummagene). Names were converted to human gene symbols, whatever the organism studied; row order is not kept.

Column: fneur-10-01162.nxml--Gene_1
Caption: on the top 10 differential gene pairs identified by JDINAC, which are summarized in **Table 2**  Top 10 differential gene co-expression pairs identified by JDINACNDUFV2ATP5PBPSENENNDUFA10IL1BNDUFAB1NDUFA5NDUFB5
Genes (10): ATP5MC2 CAPN2 NDUFB8 NDUFC2 NDUFS8 NDUFV2 NDUFV3 PPP3CC PSEN1 UQCRB

Column: fneur-10-01162.nxml--Gene_2
Genes (8): ATP5PB IL1B NDUFA10 NDUFA5 NDUFAB1 NDUFB5 NDUFV2 PSENEN
